Gene lists read by software from the paper's tables and supplementary files (Rummagene). Names were converted to human gene symbols, whatever the organism studied; row order is not kept.

Genes (6): DCN, EPHA4, FN1, SPARC, SPON2, SPP1
Column: cancers-12-03715.nxml--Antibody
Caption: immunohistochemical detection of aforementioned proteins. Detailed information about the used antibodies is presented in **Table 4**  Detailed information about the used antibodies for immunohistochemistryDCNEPHA4FN1SPARCSPON2SPP1

Paper: PMC7764749
